Gene lists read by software from the paper's tables and supplementary files (Rummagene). Names were converted to human gene symbols, whatever the organism studied; row order is not kept.

Genes (727): AAK1, ABAT, ABCA5, ABCB1, ABCC2, ABCG4, ABHD11, ABHD15, ABHD2, ABHD5, ABL2, ACACA, ACAP2, ACBD7, ACER1, ACLY, ACO1, ACP2, ACSL1, ACSM3, ACSS2, ACVR1C, ACVR2A, ADAM11, ADAM12, ADAMTS16, ADAMTS18, ADAMTS9, ADCY7, ADGRG6, ADIG, ADIPOQ, ADK, ADORA3, ADPRH, AFAP1, AFF2, AGAP1, AGL, AGO1, AGPAT3, AKAP11, AKT2, AKT3, ALDH6A1, ALG2, AMOTL1, ANGPT1, ANKRD17, ANKRD33B, ANKRD9, ANLN, ANTXR1, APBB2, APC, APLN, APMAP, AR, ARFGEF3, ARHGAP5, ARHGEF12, ARID1B, ARL5A, ARL8B, ASF1B, ASPH, ASPM, ASXL2, ATAD5, ATM, ATP10D, ATP2B1, ATP2B4, ATP6V1A, ATP7A, B4GALT1, BAZ1A, BBX, BCHE, BCL2, BIRC3, BIRC5, BLTP2, BLTP3B, BMAL2, BMP2K, BMP5, BMPR1A, BMPR2, BOLA3, BPNT2, BRCA2, BRI3BP, BRWD1, BRWD3, BST1, BUB1B, CABP5, CACNB4, CALB1, CALCRL, CBARP, CBL, CBX5, CC2D2A, CC2D2B, CCBE1, CCDC149, CCDC88A, CCKAR, CCND2, CD14, CD200R1, CD300A, CD300E, CD47, CD84, CDC25A, CDCA2, CDCP1, CDH11, CDH7, CDHR1, CDKL4, CDKL5, CDKN3, CDON, CDYL2, CEBPA, CEMIP2, CENPE, CENPF, CENPU, CEP170, CEP350, CEP70, CHD9, CHEK1, CHL1, CHML, CHPT1, CHST3, CIDEA, CIMAP2, CLCN5, CLDN4, CLEC4A, CLEC4D, CLEC6A, CLPB, CLSTN2, CLVS1, CMTM4, CNOT7, COL6A6, COLQ, CPD, CPEB4, CPPED1, CPT2, CRACD, CRAT, CREB3L1, CRYBG3, CTBS, CTDSPL2, CXADR, CXCL8, CYB5A, CYBB, CYP1A1, CYP24A1, CYRIA, DBT, DCAF10, DCK, DDIAS, DDR2, DDX21, DENND4C, DEPTOR, DFFA, DGAT2, DGKH, DHCR24, DIAPH2, DIAPH3, DMXL1, DNA2, DNAH1, DNAJB14, DPF3, DPY19L3, DPY19L4, DPYD, DRC9, DTX4, ECHS1, ECT2, EDEM1, EEF1A2, EFR3A, EFR3B, EGLN3, EHF, EHHADH, EIF2AK2, EIF3J, ELOVL5, ENPEP, ENTPD5, ENTPD7, EPB41, ERCC4, ERCC6L, ERCC8, ERI2, ESR1, EVI2B, EXTL3, F5, FAABTP, FADS1, FAM111B, FAM185A, FAM91A1, FANK1, FAS, FASTKD3, FAT1, FBN1, FBXL17, FBXL20, FBXO30, FBXO47, FGF1, FGF11, FGF2, FGFR2, FKTN, FLVCR1, FMN1, FNDC3B, FNIP1, FOXN2, FOXRED2, FRMD4A, FRMD4B, FSBP, GABRB2, GALNT6, GAN, GAS2L3, GASK1B, GATAD1, GDF11, GDF5, GDNF, GDPD1, GFM1, GFOD1, GINS1, GIPC3, GK5, GLA, GLDN, GLUD1, GNA12, GNPTAB, GOT2, GPAM, GPNMB, GPR155, GPR158, GPR21, GPT2, GRIN2A, GRK3, GSK3B, GTF3C4, GXYLT2, HACD2, HAUS2, HAUS6, HCFC2, HDAC4, HDAC9, HEATR4, HEATR5A, HEATR5B, HERC2, HHIPL1, HHLA2, HIF1A, HIVEP3, HK2, HLCS, HLF, HMBOX1, HMMR, HRH3, HS2ST1, HSD17B12, HSPA4L, ICMT, IDS, IGF1, IGF2, IKZF1, IL13RA1, INO80D, INPP4B, IPCEF1, ITGA4, ITGA6, ITGA7, ITGAV, ITGB3, ITGB8, KCNAB2, KCNB2, KCND3, KCNH3, KCNK3, KCNK6, KCTD8, KIAA1328, KIF11, KIF20A, KIT, KLB, KLF13, KLF7, KLHL11, KLHL31, KLHL6, KMO, KNG1, KNL1, KNTC1, KPNA5, KRT32, KY, LARGE2, LARP4, LCORL, LCP1, LCT, LDLR, LGMN, LHFPL3, LIG1, LIG4, LIMD1, LIMS1, LINGO4, LIPA, LMBRD2, LNPEP, LPCAT3, LPP, LRP12, LRP1B, LRRC25, LRRC58, LRRC8C, LRRC8D, LURAP1, LYN, LYSMD4, MACF1, MACROD2, MAF, MAMDC2, MAN1A1, MAN1A2, MAN2A1, MAN2A2, MANEA, MBLAC2, MBNL3, MCCC2, MDH1B, MDM4, ME1, ME2, MED1, MED12L, MED13L, MEGF9, METAP1, MFSD1, MID1, MID1IP1, MME, MMP12, MMP19, MMP2, MMP9, MMS22L, MOGAT1, MPV17L, MRC1, MREG, MRS2, MS4A2, MSR1, MSTN, MTFR2, MTHFD1L, MTMR8, MTPN, MTX3, MUC1, MYBPH, MYEF2, MYO10, MYO5A, MYO7A, MYORG, NBEAL1, NCAPG, NCEH1, NCKAP1L, NCOA7, NDC80, NDUFS1, NEU3, NEXMIF, NF1, NFASC, NFIB, NFIC, NFIX, NHLRC2, NHLRC3, NID2, NIPA1, NIPAL1, NIPAL2, NLGN1, NNAT, NNT, NPL, NPTX1, NREP, NRIP1, NRK, NT5DC3, NTN1, NTRK2, NUDT9, NUP58, NXT2, OLFML1, OSBPL8, OXR1, OXTR, P2RX7, P2RY1, P2RY12, PAG1, PANK1, PANK3, PAPPA, PAPPA2, PARD3B, PARPBP, PARS2, PCDH7, PCDH9, PCK1, PCK2, PCLAF, PCYOX1, PCYT1B, PDE3B, PDE7B, PDE8A, PDGFRA, PDHA1, PDK3, PDP2, PDXK, PDZD2, PDZD8, PEBP4, PEG10, PFKFB4, PHACTR2, PHOSPHO1, PI15, PIK3AP1, PIK3CB, PIK3CG, PILRB, PIP5K1B, PITPNM3, PKN2, PLA2G15, PLBD1, PLCB1, PLCD4, PLEK, PLEKHA1, PLEKHA8, PLEKHG1, PLIN4, PLXNB3, PLXNC1, PM20D1, PMEPA1, PNPLA3, POFUT4, POLE, POLR2A, POU2F1, PPARGC1B, PPM1H, PPP2R5A, PRDM2, PRICKLE1, PRKACA, PRKAR2B, PRRX1, PRUNE2, PRXL2A, PSD3, PSIP1, PTAR1, PTGER2, PTPN11, PTPN13, PTPN14, PTPN4, PTPRJ, PWWP3B, QTGAL, RAB10, RAB21, RAB31, RAB39A, RAD51AP1, RALGAPB, RAP1GAP2, RAPGEF2, RAPH1, RARRES1, RASGRF1, RASSF9, RAVER2, RBBP8, RBL1, RBM11, RBM38, RBM47, RBPJ, RC3H2, RCAN3, RDH11, REV3L, RFLNB, RFX5, RGS7BP, RHNO1, RHOQ, RIBC1, RIC1, RNF125, RNF168, RNF180, RNF24, RP2, RPF2, RPS6KA3, RRAGC, RRM2, RTL10, RWDD2A, SACK1A, SACK1D, SCAI, SCARB2, SCD, SCRN1, SEC24D, SERPINB5, SETBP1, SFXN2, SGTB, SH3KBP1, SHROOM2, SIGLEC15, SLC16A1, SLC1A2, SLC1A3, SLC22A3, SLC25A13, SLC25A16, SLC25A20, SLC25A22, SLC25A44, SLC2A13, SLC2A4, SLC30A7, SLC31A1, SLC38A1, SLC44A1, SLC60A2, SLC6A5, SLC6A6, SLC7A11, SLCO1C1, SLCO2A1, SMC2, SMCR8, SNX30, SOAT1, SORBS1, SORL1, SOX6, SPAG16, SPRY3, SPTB, SREBF1, SREK1IP1, SRFBP1, SRGN, ST6GAL1, STAR, STARD4, STEAP4, STIL, STK17B, STK4, STON2, STRIP2, STS, STXBP4, SUCLA2, SUCNR1, SURF4, SYK, SYNJ2, TBC1D2B, TBCK, TBX15, TCF12, TECR, TECTB, TENM4, TENT4B, TET1, TET3, TFEC, TFRC, TGFB2, THAP5, THRB, THRSP, TIMP3, TK1, TKT, TLR7, TLR8, TMED8, TMEM106B, TMEM121B, TMEM144, TMEM150C, TMEM154, TMEM170B, TMEM182, TMEM229B, TMEM33, TMEM52, TMTC2, TMX3, TNRC6C, TOP2A, TRABD2B, TRIL, TRIM25, TRIM33, TRIM46, TRIM56, TTC29, TTLL5, TUBA8, TULP4, UBQLN1, UBR3, UGGT1, USF3, USP45, UTP15, VANGL2, VHL, VPS13B, VPS13C, VPS26A, WDFY3, WDFY4, WIPF2, WNK1, WNT8B, WWP1, XK, YARS2, YPEL2, ZBED3, ZBTB20, ZBTB47, ZBTB6, ZC3HAV1L, ZCCHC14, ZDHHC20, ZHX1, ZIC1, ZNF304, ZNF365, ZNF507, ZNF550, ZNF81, ZNRF2, ZPBP, ZWILCH
Column: 42003_2023_4523_MOESM3_ESM.xlsx-D3-Unnamed_87
Caption: Across all 250 adipose tissue samples, a total of **1**  Supplementary Data 1-45

Genes (193): A1BG, ACKR1, ADAM8, ADGRB1, ADM5, AKR7A2, AMN, AMZ1, ANGPTL4, ANKMY1, AP3B2, AP5Z1, ARMC6, ARTN, ARVCF, ASPG, ATOH8, ATP4A, AVPR2, BANP, BATF, BCR, C2CD4B, CAPG, CARD9, CATSPERZ, CCDC154, CCDC85B, CCER2, CD248, CD68, CDC45, CDH20, CDK3, CELA1, CEP72, CHCHD10, CKB, CRELD2, CRLF2, CROCC, CTSZ, CXCR4, DCSTAMP, DENND1C, DHCR7, DMRTA2, DOK2, EBF4, ELN, EMID1, ENTREP1, EXOSC6, FAM174B, FAM20C, FAM229A, FAM43B, FBLN7, FHL3, FUZ, FXYD5, GADD45B, GADD45G, GALNT14, GASK1A, GDF1, GGT5, GHSR, GNB1L, GPER1, GPIHBP1, GPR88, GRIN2D, GRN, HES6, HOXD9, HS3ST6, HTRA4, IFI30, IL18RAP, INAFM1, IRF4, ISYNA1, ITGB2, ITIH3, JUND, KANK3, KCNK13, KCNK17, KCNK4, KIF22, KRTCAP3, LAMC3, LEF1, LMOD1, LRFN4, LUC7L, MADCAM1, MAMDC4, MED15, MESP1, MMP11, MMP9, MRPL36, MSANTD1, MUSTN1, MYRFL, NAGPA, NHERF4, NKX3-2, NLRP1, NOL3, NPY1R, NQO2, NRGN, NTNG2, NUDT8, PADI2, PARVG, PAX2, PCK1, PCSK1N, PDE6B, PEX6, PGBD5, PIP5KL1, PLCXD1, PLD3, PLOD1, POMGNT2, PRR22, PSRC1, PSTPIP1, PTAFR, PTH1R, PUSL1, PYROXD2, RASA3, RASAL1, RASD2, RET, RHPN1, RTN4RL2, S100A5, SACK1D, SAMD1, SAP25, SCARF2, SCTR, SDC1, SEMA6B, SERINC2, SH2B2, SH2D6, SIGIRR, SLA, SLC15A3, SLC27A5, SLC2A10, SLC2A3, SLC33A2, SLC35E4, SPNS3, SPON2, TBX2, TCF19, TENT5C, TGFB1, TGFBR3L, TMEM132A, TMEM158, TMEM171, TMEM240, TMEM86B, TNFSF12, TREM2, TRIM47, TRPV2, TSPAN32, TUBB2A, UBE2QL1, UBXN11, UNC93B1, VGF, VPS28, VWCE, WDR97, WHRN, ZACN, ZNF444, ZNF579, ZNF580, ZNHIT2
Column: 42003_2023_4523_MOESM3_ESM.xlsx-D3-Unnamed_90
Caption: Across all 250 adipose tissue samples, a total of **1**  Supplementary Data 1-45

Genes (354): AAK1, ABAT, ABCD2, ABL2, ACAP2, ACKR4, ACOD1, ACOX2, ACSM3, ACVR1C, ADAM22, ADAMTS12, ADGRB3, ADGRG6, AFF2, AGL, AGO1, AK4, AKAP9, ALB, ANGPTL7, ANK3, ANOS1, ANTXR1, AR, ARAP2, ARHGAP29, ARHGAP5, ARHGEF26, ARL5A, ARR3, ASPHD2, ATM, ATP13A3, ATP7A, BCAT1, BCHE, BMAL2, BMP3, BMPR2, BNC1, C4BPA, CACNA2D2, CACNB4, CAV1, CCDC18, CCDC3, CCDC73, CCL1, CCL26, CCN4, CD109, CD226, CDH1, CDH11, CDKL4, CDKL5, CDO1, CFI, CGNL1, CHML, CHST3, CIP2A, CKM, CLDN4, CLGN, CLIC5, CLMN, CLVS2, CMKLR2, CNKSR2, CNTN2, CNTNAP2, COL4A3, COL4A4, CPA3, CR2, CREB5, CRISPLD1, CTNNAL1, CXCL14, CYSLTR2, DBT, DCAF10, DDR2, DDX21, DGKH, DIAPH2, DNA2, DNAH7, DNAJB14, DNAL1, DNMT3B, DPEP2, DPH6, DPP4, DPY19L3, DPY19L4, DSG2, DTWD2, EDIL3, EHBP1, EIF2AK2, ELOVL6, EMB, ENTPD5, EPB41L4B, ERBB3, ERCC8, ERI2, ESYT3, EYA4, FAM107B, FAM161B, FAM169A, FAM171B, FAM185A, FBXO30, FCER1A, FCHO2, FCN3, FGF11, FIGN, FKTN, FOXN2, FRK, FRMD4B, FSBP, GAN, GASK1B, GATAD1, GDAP1, GFOD1, GNG2, GNGT1, GP1BA, GPM6A, GPM6B, GPR155, GPR34, GPX2, GRB14, GTF3C4, GXYLT2, HAUS6, HCFC2, HIF3A, HMBOX1, HOOK1, HPGD, HPGDS, HS2ST1, HS6ST2, HTR1B, HTR4, IFT56, IGSF5, IKZF2, IL1A, IL20RA, INO80D, IRS4, ITGB8, KANK4, KBTBD3, KCND3, KCNT2, KDM5A, KERA, KIAA1328, KIF21A, KLF13, KLHL24, KPNA5, LAMA2, LEPR, LGR4, LIMD1, LIN7A, LMBRD2, LNPEP, LPP, LRATD2, LRFN5, LRP1B, LRP6, LRRC4, LRRC58, LURAP1, LYST, MACF1, MAGI2, MANEA, MAPDA, MAPK4, MARCO, MBNL3, MCF2L2, MDM4, MED12L, MEI4, METTL4, MME, MOGAT1, MPP7, MPZL2, MRAP2, MS4A2, MTX3, MUC13, MYEF2, MYO5C, N4BP2, NBEAL1, NEB, NETO1, NF1, NFAT5, NFE2L3, NFIB, NHLRC2, NHLRC3, NIPA1, NME9, NPNT, NPR3, NRG1, NT5DC3, ODAD2, OGN, OXR1, P2RX7, P2RY13, P2RY14, PAG1, PARD3B, PARD6B, PCDH9, PDPN, PDZRN4, PERP, PFKFB2, PHACTR2, PHYHIP, PI15, PKHD1L1, PLA2G5, PLAC8, PLD5, PLEKHA6, PLEKHH1, PLIN4, PNPLA3, PPARGC1B, PRKAA2, PSD3, PTGS2, PTPN14, PTPN4, PTPRQ, RAPH1, RASA2, RASSF9, RC3H2, REEP6, RGS18, RGS4, RHPN2, RNF125, RNF168, RNF182, ROBO1, ROBO2, RPS6KA3, RPS6KA6, RTN1, SBSPON, SCAI, SCD, SCEL, SCN7A, SDR42E1, SECISBP2L, SELL, SEMA3C, SEMA3D, SERTAD4, SHCBP1L, SIKE1, SLC12A3, SLC16A1, SLC16A10, SLC16A4, SLC1A1, SLC27A6, SLC2A13, SLC35F1, SLC38A1, SLC39A8, SLC4A10, SLC52A3, SMG1, SPAG16, SRFBP1, STON2, STS, STXBP4, SYNJ2, SYNPR, TANC2, TBCK, TENM1, TET1, TGFA, TGFB2, THAP5, THRB, THSD4, TLR10, TMED8, TMEM116, TMEM170B, TMTC1, TNFSF15, TOX3, TPRG1, TRIM29, TRIM6, TRPC3, TTPAL, TVP23B, UBR1, UGGT1, USF3, USP45, UTRN, VEPH1, WDPCP, WDR31, XDH, ZBTB20, ZBTB25, ZBTB37, ZBTB6, ZC3HAV1L, ZFP57, ZKSCAN8, ZNF185, ZNF248, ZNF365, ZNF599, ZNF81, ZNF891, ZSCAN23
Column: 42003_2023_4523_MOESM3_ESM.xlsx-D3-Unnamed_93
Caption: Across all 250 adipose tissue samples, a total of **1**  Supplementary Data 1-45

Genes (94): ABCB1, ACTA1, ADCY2, AGRN, ALOX15, AMPD1, ANKH, ATP2A1, CACNG1, CAMK2B, CHAC1, CHP2, CKM, CNTN4, COL28A1, CPAMD8, CSRNP1, CSRNP2, DCHS1, DKK1, DLL1, DND1, DUOXA1, EEF1A2, EPPK1, ETS2, FAM43A, GAS1, IL10RA, IL6, INHBB, IRS2, ITGAD, ITPRIP, KANK4, KIAA1671, KIF1A, KLHL41, L1CAM, MAFA, MAFF, MAU2, MB, MED20, MEGF10, MYBPC1, MYC, MYH1, MYH2, MYL1, MYL11, MYL2, MYLK2, NOG, NOS3, NOTCH3, NPY1R, NRAP, NRARP, NUAK2, OBSCN, PAX9, PEAR1, POPDC2, PPP1R3A, PRR18, PXN, RASAL1, RASD1, RNF227, SCN4A, SCRG1, SDC3, SEC14L1, SERTAD4, SLC2A1, SLC7A5, SMTNL1, SNAPC4, SUSD4, SYT15, SYT5, TACSTD2, THBS1, TMEM158, TNNC2, TNXB, TRIM72, TRIM9, TTN, VWF, XIRP1, ZMIZ1, ZNF783
Column: 42003_2023_4523_MOESM3_ESM.xlsx-D3-Unnamed_96
Caption: Across all 250 adipose tissue samples, a total of **1**  Supplementary Data 1-45

Genes (311): ABHD11, ACBD6, ACSM3, ADA, ADGRF3, ADIRF, AIF1, AK6, AKR1A1, AKR1C3, ALKBH3, ALKBH7, ANAPC11, ANAPC15, ANP32A, AP1S1, AP2S1, ARL3, ARPC1B, ASIP, ASL, ATOX1, ATP5F1E, ATP5ME, ATP5MF, ATP5MG, ATP5MK, ATP5PF, ATP5PO, ATP6V1C2, AZGP1, BCAP31, BCKDHB, BCL2A1, BCL7C, BGLAP, BOLA1, BOLA2B, BORCS8, BSG, BUD23, C8G, CCDC167, CCDC34, CDC123, CENPX, CHCHD1, CHCHD5, CHID1, CHMP2A, CINP, CIRSR, CLDN15, CLDN4, CLPP, CLVS2, CMC1, COA8, COMMD4, COMMD6, COPS6, COX5A, COXFA4, CSKMT, CZIB, DBI, DCPS, DCTPP1, DGCR6L, DKKL1, DMKN, DNLZ, DTYMK, DYNLT2B, ECH1, ECI2, EDF1, EDIL3, EEF1D, EFCAB11, EIF1AX, EIF5B, ELOB, EMC2, ENSA, ETFB, ETV2, FAM204A, FAM229A, FAM229B, FKBP2, FKBP3, FKBPL, FMC1, FUOM, GCAT, GLRX, GLRX2, GMDS, GNG11, GNG13, GNGT1, GPIHBP1, GPX3, GPX4, GSTO2, HDDC2, HDHD3, HINT2, HMGN5, HRCT1, HSCB, HTATIP2, HYPK, INO80C, INPP5J, ISOC2, IZUMO4, KIAA2012, LAMTOR2, LAMTOR4, LCMT1, LEP, LGALS1, LMNTD1, LMO4, LSM3, LSM7, MAP9, MARCO, MCEE, MCEMP1, MCTS1, MED11, MED29, METTL27, MGST3, MICOS10, MICOS13, MIF, MILR1, MMAB, MME, MPV17, MRPL1, MRPL11, MRPL12, MRPL13, MRPL14, MRPL23, MRPL24, MRPL27, MRPL30, MRPL40, MRPL41, MRPL52, MRPL54, MRPS25, MZT2B, NAA38, NACA, NANS, NDUFA1, NDUFA10, NDUFA11, NDUFA13, NDUFA2, NDUFA6, NDUFA7, NDUFAB1, NDUFAF8, NDUFB10, NDUFB11, NDUFB2, NDUFB4, NDUFB6, NDUFB7, NDUFB9, NDUFS4, NDUFS5, NDUFS8, NFIC, NFU1, NME9, NOVA1, NSMCE2, NUDT14, NUDT16L1, NUDT2, NUDT22, OXLD1, PCBD1, PCCB, PET100, PFDN1, PHPT1, PHYH, PIN4, PLD5, POLR2L, POU2F2, PRDX1, PROZ, PSMA4, PSMB1, PSMB7, PTN, PTTG1, PXMP2, RAB13, RAB4B, RARRES2, RBM3, RETN, REX1BD, RIDA, ROMO1, RP9, RPL10A, RPL12, RPL14, RPL21, RPL22, RPL23A, RPL27, RPL29, RPL30, RPL32, RPL35A, RPL36, RPL36A, RPL36AL, RPL37, RPL4, RPL7A, RPL8, RPL9, RPLP0, RPLP2, RPS10, RPS12, RPS13, RPS15, RPS15A, RPS17, RPS18, RPS19BP1, RPS20, RPS21, RPS24, RPS25, RPS27, RPS27A, RPS3A, RPS5, RPS9, RWDD1, RWDD3, S100A14, S100A5, S100A9, S100G, SCNM1, SDF2L1, SDHAF3, SEC11C, SEC62, SELENOM, SERPINB5, SF3B5, SIL1, SIVA1, SLC12A3, SLIRP, SMIM11, SNCG, SNRNP25, SNRPD2, SNRPE, SPA17, SPEM1, STX8, TBCB, TCEA3, TMA16, TMED3, TMEM120A, TMEM160, TMEM205, TMEM258, TMEM52, TMSB10, TNFRSF13B, TPRG1, TRPT1, TSACC, TSPO, TSTD3P, TTC36, TVP23B, TXNDC17, UBL5, UPF2, UQCRH, UROD, USP40, UXT, VAMP8, XRCC6, YBEY, ZNHIT1
Column: 42003_2023_4523_MOESM3_ESM.xlsx-D3-Unnamed_99
Caption: Across all 250 adipose tissue samples, a total of **1**  Supplementary Data 1-45

Genes (26): ADAMTS5, ANO4, CCBE1, CLDN4, COL12A1, DBT, DNMT3B, DPEP2, ERCC8, FBN1, GLT8D2, HS6ST2, IL18, JPH4, KCNB2, LUM, MDM4, NFIC, OGN, PDP2, PTGS2, PTN, ROBO2, SLC6A11, TNFSF15, ZBTB20
Column: 42003_2023_4523_MOESM3_ESM.xlsx-D3-Unnamed_111
Caption: Across all 250 adipose tissue samples, a total of **1**  Supplementary Data 1-45

Genes (36): ADORA2A, ATF3, ATG101, BANP, CIMAP1A, DGKD, DLL1, DNASE1, DND1, FAM171A2, FTCDNL1, GEMIN7, HES2, ID1, ID3, INSYN2A, LMOD1, MRI1, MSX1, NOL6, NPY1R, NR4A1, PEX6, PIP5KL1, PLA2G2C, RASIP1, RIPK3, SLC2A3, SMAD6, SOX17, SS18L1, TCIM, TENT5C, TMIE, TRPC4, USH1C
Column: 42003_2023_4523_MOESM3_ESM.xlsx-D3-Unnamed_114
Caption: Across all 250 adipose tissue samples, a total of **1**  Supplementary Data 1-45

Genes (46): AAK1, ABAT, ACR, CACNB4, COL24A1, DBT, DCC, DGKH, DIAPH2, DNA2, DNAH7, EIF5B, ERCC8, FOLR3, FSBP, GAN, GNG2, GPM6B, GRM2, HMBOX1, HMGN5, HS6ST2, LRP1B, MOGAT1, MSI2, MYOM1, NBEAL1, NCEH1, NFIC, NR1D2, NUCKS1, PIAS1, PLEKHA8, PNPLA3, POU2F1, POU2F2, PPIG, SLC36A4, SLC5A1, TENM1, TMEM170B, TSHZ2, ZBTB20, ZFHX3, ZFHX4, ZNF577
Column: 42003_2023_4523_MOESM3_ESM.xlsx-D3-Unnamed_117
Caption: Across all 250 adipose tissue samples, a total of **1**  Supplementary Data 1-45

Genes (1041): A1BG, A2ML1, A4GALT, ABCB6, ABCB8, ABCC2, ABCC5, ABCG1, ABHD1, ACACA, ACAD9, ACER1, ACHE, ACOT6, ACSBG1, ACSM5, ACSS2, ACTN2, ACYP1, ACYP2, ADA, ADAM33, ADAMTS10, ADAMTS15, ADAMTS16, ADAP1, ADARB1, ADCK5, ADCY10, ADCY6, ADGRB1, ADGRF3, ADHFE1, ADIPOR2, ADIRF, ADM, ADORA1, ADRA1A, ADRA2A, AFMID, AGER, AGPAT2, AGTR1, AKR1E2, ALB, ALDH1L1, ALDOA, ALG3, ALX3, AMH, AMT, ANKAR, ANKEF1, ANKH, ANKRD10, ANKRD23, ANKRD28, ANKRD35, ANKRD61, ANKRD63, ANKRD9, ANKS1A, ANO1, ANTXR2, ANXA2, AOC2, AP5Z1, AQP11, ARGLU1, ARHGAP21, ARHGEF28, ARHGEF37, ARHGEF6, ARL14EPL, ARMC12, ARPC1A, ARRDC2, ARSA, ARVCF, ASAP3, ASB11, ASIC3, ASIP, ASPA, ASPHD1, ATAT1, ATF5, ATG12, ATG2A, ATL2, ATOSA, ATP2A1, ATP6V0D1, ATP6V1C2, AUTS2, AVPI1, AZGP1, B3GALNT1, B3GAT1, BAG3, BAIAP2L1, BBOF1, BCAM, BCAR1, BCL6, BCL7B, BDH1, BEST2, BEX4, BICDL1, BICRA, BMP1, BMP5, BMP8B, BNIP3, BNIPL, BOLA3, BRAT1, BRI3BP, BSG, BTC, C8G, CA12, CACNA1A, CALB1, CALCB, CAMKK1, CASP10, CATSPER4, CATSPERZ, CAV2, CBARP, CBFA2T3, CCDC116, CCDC138, CCDC152, CCDC154, CCDC197, CCDC24, CCDC30, CCDC69, CCDC9B, CCER2, CCL25, CCN1, CCNE1, CCNL1, CCNL2, CCT6B, CD151, CD200, CDH13, CDH23, CDHR4, CDK3, CDK5R1, CDKN1A, CDNF, CEBPZOS, CENPP, CEP295NL, CFAP100, CFAP126, CFAP70, CFAP73, CFAP92, CFL2, CHAC1, CHCHD10, CHD7, CHKA, CHL1, CHPT1, CHRNE, CIART, CIB2, CIDEA, CIDEC, CILP2, CIMAP1A, CISD1, CKMT2, CLASRP, CLCF1, CLCN4, CLDN15, CLDND2, CLEC17A, CLPP, CMAS, CMC4, CMTM7, CNIH2, COL11A2, COL20A1, COL24A1, COL3A1, COL4A1, COL4A2, COL5A3, COMT, COQ10B, CORO2B, CORO6, CPEB1, CPNE9, CPXM2, CRABP2, CRACR2B, CRELD1, CREM, CRHR2, CRISPLD2, CRYAB, CRYBA1, CRYGS, CSDC2, CSF3, CSMD2, CST6, CTBS, CTH, CTIF, CTPS1, CTSD, CTXN1, CXCL16, CXXC5, CYP17A1, DAAM1, DCDC2B, DCSTAMP, DDIT4, DDX19A, DDX4, DDX5, DDX51, DECR1, DENND6B, DEPTOR, DGKA, DGKQ, DHRS12, DLL1, DMPK, DMRT2, DNA2, DNAH1, DNAH17, DNASE1, DND1, DOT1L, DQX1, DRC1, DRC7, DTNA, DUOX1, DUOX2, DUOXA2, DUSP10, DUSP22, DUSP8, DUXB, ECI2, EEF1A2, EEF2KMT, EEPD1, EFCAB5, EFNA4, EGFR, EGLN3, EID3, ELOVL6, ELOVL7, EME2, EMP1, EMP2, EN1, ENTREP1, EPGN, EPHA1, EPS8L2, ERAS, ERI2, ERMARD, ETNPPL, EXOC1L, EXTL1, F3, FAAP20, FADS3, FAH, FAM13A, FAM174B, FAM184A, FAM193B, FAM221B, FAM222B, FAM228A, FAM229A, FAM234A, FAM25A, FAM89B, FASN, FBRSL1, FBXL2, FBXO2, FBXO36, FBXW10B, FBXW5, FBXW7, FGF1, FGF11, FGFRL1, FHOD1, FIGN, FIGNL2, FITM2, FKBP1B, FKBP5, FOSB, FOSL1, FOSL2, FRMPD4, FXYD1, FXYD7, FYB2, G0S2, G6PC3, GABRA1, GABRB2, GABRB3, GADD45A, GADD45B, GADD45G, GAL, GALNT14, GALNT16, GALR3, GASK1A, GATD1, GCNA, GCNT3, GCSH, GDE1, GDPD3, GGT5, GIMD1, GLCE, GLO1, GNB3, GNG2, GNRH2, GNRHR, GOSR1, GPAM, GPAT3, GPC1, GPC2, GPCPD1, GPI, GPM6B, GPR137, GPR146, GPR17, GPR179, GPR3, GPR62, GPR63, GPRASP1, GPT, GPX4, GRAMD1A, GRB14, GREB1, GRHL1, GRHL2, GRIN3A, GRINA, GSC, GSC2, GSDMB, GSS, GSTA1, GTPBP6, HACD2, HACL1, HADHB, HAPLN2, HAPLN3, HCRTR1, HDGFL2, HEATR6, HECTD2, HECW1, HERPUD1, HERPUD2, HES6, HESX1, HEYL, HHIPL1, HIGD1B, HIPK2, HIPK4, HLCS, HMBS, HMGCLL1, HNF4A, HOXA10, HOXA9, HOXB5, HOXB6, HOXB7, HOXC5, HOXC6, HOXC8, HOXC9, HOXD3, HPN, HS3ST6, HSD11B1, HSD17B12, HSD17B3, HSF2BP, HSF4, HSF5, HSPA12A, HSPB1, HTATIP2, HTR6, IDUA, IGIP, IGSF3, IHO1, IL17RC, IL17RE, IL19, IL23A, IL6, INAFM1, INCA1, INF2, INPP5K, INSIG1, INSM2, INSYN2A, INTS1, IQCF1, IQCN, IRX5, ISCU, ISM1, ITGA10, ITGA2B, ITIH5, ITPRIP, ITSN1, IZUMO1, KANK3, KCNC3, KCNG2, KCNH3, KCNJ10, KCNJ14, KCNK12, KCNK4, KCNQ4, KCTD6, KIF1C, KIF23, KIFC2, KLC1, KLF15, KLF9, KLHDC8A, KLHL10, KLHL17, KLHL25, KRT3, KRTCAP3, LAG3, LAMB3, LAMC2, LANCL3, LAYN, LBP, LCAT, LDLRAD2, LEAP2, LENEP, LENG8, LEP, LGALS1, LGALS3, LGALS4, LGI1, LIMS1, LIX1, LMF2, LMNTD1, LMO4, LMOD3, LONRF3, LOX, LOXL4, LRCH4, LRRC36, LRRC39, LRRC51, LRRC61, LRRC69, LRRC71, LRRC74B, LSMEM1, LTF, LTV1, LUC7L, LUC7L3, LY6D, LYPD6B, MAB21L1, MAFF, MAGIX, MAMDC4, MAN2C1, MAP1A, MAPK11, MAPK12, MAPK6, MAPK8IP2, MARVELD1, MASP2, MATCAP2, MCAM, MCOLN3, MCRIP2, ME1, MED15, MEF2B, MEIOB, MESP1, METTL23, METTL8, MFSD12, MGARP, MGLL, MIA, MICAL3, MICALL2, MID1IP1, MIF, MKNK2, MKRN2OS, MLEC, MLH3, MLXIPL, MMD, MME, MMP11, MMP15, MMP27, MMP9, MN1, MNMIP1, MOCOS, MOSPD1, MRO, MROH1, MROH6, MRPL36, MSANTD1, MSANTD2, MSH4, MSRB1, MTCP1, MTFP1, MTHFD2, MTHFR, MTURN, MYBL2, MYBPC1, MYBPH, MYC, MYCBPAP, MYH7B, MYLK3, MYO15A, MYO15B, MYO19, MYOM3, MYORG, MZF1, NAP1L5, NAPA, NCAPD2, NCBP2AS2, NDOR1, NDRG2, NDUFA2, NDUFA7, NDUFB1, NEXN, NFKBIZ, NFU1, NID2, NINJ2, NKD2, NKPD1, NKTR, NME9, NNMT, NOCT, NOD2, NOP56, NOSTRIN, NOTCH4, NOXO1, NPC1, NPFF, NPPC, NR2E1, NRARP, NRBP2, NRG2, NRN1L, NSUN6, NTF3, NTSR2, NUDT13, NUDT16L1, NUDT7, NUTM1, NXF1, OAZ3, OGDH, OGT, OPRL1, ORMDL3, OSGIN1, OTOA, OTOGL, OVGP1, OXSM, P2RX6, PADI1, PARM1, PARP3, PATL2, PAXBP1, PCK1, PCSK4, PDE1A, PDE6A, PDE6C, PDGFA, PDGFD, PDK3, PDLIM7, PDXK, PDZRN3, PELI3, PELO, PEMT, PER1, PER2, PER3, PFKFB1, PGBD1, PGBD5, PGF, PGP, PHGDH, PHKG2, PHLDA1, PHTF2, PHYH, PIF1, PIGA, PIK3C2A, PIK3R1, PIM2, PINK1, PIR, PITX3, PIWIL3, PKHD1, PLA2G2C, PLA2G4B, PLAC8L1, PLCD4, PLCXD1, PLEKHA6, PLEKHN1, PLIN4, PLIN5, PLK1, PLPP5, PLPP7, PLPPR3, PM20D1, PMEPA1, PNISR, PNPLA2, PODN, POF1B, POLR2L, POMGNT2, PORCN, PPIP5K1, PPM1L, PPP1R36, PPP1R3B, PPP5C, PPTC7, PREB, PRKAR1B, PRNP, PROSER3, PROZ, PRPF39, PRR22, PRRG1, PRSS53, PSAT1, PSMA8, PSMG3, PTGDS, PTN, PTPRH, PTPRZ1, PUS1, PXDC1, QPCT, RAB30, RASGEF1A, RASIP1, RASSF8, RBM38, RBMS3, RBMX2, RBP4, RBP7, RDH5, RDH8, REC8, RECQL4, REELD1, REEP2, REM2, RETREG1, RGCC, RGS5, RGS6, RHBDD3, RHBDL1, RHOQ, RIMKLA, RIMKLB, RIMS3, RIPK1, RMC1, RNASE13, RNF126, RNF128, RNF152, RNF224, RNPC3, RNPEPL1, ROPN1L, RPL3L, RPS28, RRAS, RRH, RSKR, RTN4R, RTN4RL2, S100A11, S100B, SALL4, SAP25, SATB1, SBK1, SBSN, SCARF1, SCARF2, SCN11A, SCX, SEC14L3, SEC31B, SEMA7A, SEPTIN11, SEPTIN5, SERINC2, SERPINB5, SERTAD4, SEZ6L2, SFRP5, SFSWAP, SFXN1, SFXN5, SGCB, SGIP1, SGPL1, SH3YL1, SHANK3, SHB, SHD, SHISA4, SHISAL2B, SIK1, SIRAL2, SIRT3, SIX1, SKA3, SLC10A1, SLC12A3, SLC13A4, SLC16A2, SLC18B1, SLC1A2, SLC20A2, SLC22A23, SLC22A4, SLC23A1, SLC23A3, SLC24A3, SLC25A1, SLC25A15, SLC25A16, SLC25A33, SLC25A37, SLC26A3, SLC26A7, SLC26A8, SLC26A9, SLC27A5, SLC28A1, SLC2A12, SLC2A4RG, SLC32A1, SLC34A3, SLC35G2, SLC36A3, SLC38A8, SLC39A2, SLC39A5, SLC41A3, SLC44A3, SLC6A16, SLC6A20, SLC7A4, SLC7A5, SLC9A5, SLCO1C1, SLCO4A1, SLITRK2, SMC1B, SMCO2, SMIM17, SMIM3, SMOC2, SMPD4, SMTN, SNAPC1, SNCG, SNRNP70, SNTB1, SOCS1, SOD1, SOD3, SORBS1, SORD, SORT1, SOST, SPACA6, SPACA9, SPAG4, SPARC, SPATA7, SPEF1, SPIRE2, SPMIP11, SPRY3, SRD5A3, SREBF1, SRRM5, SRSF4, SRSF5, SRSF6, SS18, SSUH2, STAC3, STAG3, STC1, STKLD1, STMN4, SYCP3, SYVN1, TACC1, TAOK1, TAS1R3, TAS2R3, TBATA, TBC1D16, TBX5, TCEA3, TECTB, TGFBR3L, THAP6, THOC1, THRSP, TIMP2, TINAGL1, TLCD2, TLE7, TLN2, TMBIM6, TMC1, TMCC1, TMCC3, TMCO4, TMEM132E, TMEM175, TMEM182, TMEM191C, TMEM265, TMEM52, TMEM72, TMEM80, TMEM86B, TMOD2, TMSB4X, TNFRSF21, TNFRSF4, TNFRSF6B, TNK2, TNS1, TOM1L2, TP53INP2, TPCN1, TPH2, TRA2A, TRABD2B, TRAPPC2, TREML1, TRH, TRIM17, TRIM45, TRIM63, TRIM9, TRIP10, TRO, TRPC3, TRPM5, TSC22D1, TSC22D3, TSGA10IP, TSNAXIP1, TSSK3, TSSK4, TTC12, TTC14, TTC21A, TTC31, TTC9B, TTLL3, TTLL6, TUBA1C, TUBB2A, TUBGCP6, TULP2, TXLNB, TZMP1, UBXN10, UBXN11, UCP1, UNC5A, UPF3A, USP2, USP40, USP44, USP50, VAX2, VCPKMT, VEGFB, VGF, VMO1, VSIG2, VSTM2B, WDR13, WDR27, WDR64, WDR86, WDR90, WDR97, WFDC1, WFDC3, WFIKKN1, WFS1, WHR1, WIPF3, XK, XKR6, XPNPEP2, XRCC3, YJEFN3, YY1AP1, ZC2HC1B, ZC2HC1C, ZC3H12A, ZCCHC12, ZCWPW2, ZDHHC1, ZDHHC13, ZDHHC14, ZDHHC2, ZFAND2A, ZFAND5, ZFP1, ZMAT1, ZMYND12, ZMYND15, ZNF219, ZNF268, ZNF34, ZNF385D, ZNF414, ZNF423, ZNF444, ZNF461, ZNF470, ZNF503, ZNF576, ZNF580, ZNF598, ZNF605, ZNF653, ZNF692, ZNF750, ZNF790, ZNF875
Column: 42003_2023_4523_MOESM3_ESM.xlsx-D3-Unnamed_120
Caption: Across all 250 adipose tissue samples, a total of **1**  Supplementary Data 1-45

Paper: PMC9908986 (part 4 of 13)
